Paper: PMC5657026
Source: Rummagene, which extracts columns of genes from supplementary tables. Genes are given as human symbols even where the study used another organism, and not in the table's order.

Column: jgv-98-779.nxml--Gene
Caption: and EGFP− cells. Primer sequences and further details regarding the primers are provided in **Table 2**  Primer sequences for qRT-PCRABCA1Tp63ICOSCCR8CCR5LPLHIP1CD4CD1bCD1cCD83pp38HMBS
Genes (9): CD4, ABCA1, CD83, ICOS, CCR5, LPL, HIP1, HMBS, CCR8
